Paper: PMC12143209
Gene lists read by software from the paper's tables and supplementary files (Rummagene). Names were converted to human gene symbols, whatever the organism studied; row order is not kept.

Column: main.nxml-Table_2-Gene_name
Genes (10): MYRFL, ZNRD2, XRN2, DBF4, WDR26, IFT57, ABCB1, ZCRB1, CNIH3, CNIH4

Column: mmc1.docx-0-Gene
Genes (19): OR6T1, ZFAND3, TMEM65, RUNDC3B, OR10S1, ABCB1, PDE6A, CNIH3, DIPK1C, CNIH4, SLC25A40, SERPINA12, XRN2, OR4D5, WDR26, IAPP, TMEM225, AP3S1, NKX2-4
